Paper: PMC12416839
Gene lists read by software from the paper's tables and supplementary files (Rummagene). Names were converted to human gene symbols, whatever the organism studied; row order is not kept.

Column: pgen.1011834.s007.xlsx-C_Genome_Coordinates_for_ROI-Unnamed_6
Genes (5): CR1, CR2, PERCC1, RUNX2, SNRPE
